Gene lists read by software from the paper's tables and supplementary files (Rummagene). Names were converted to human gene symbols, whatever the organism studied; row order is not kept.

Genes (14): DEFB107B EGF EPOR EPPIN FABP2 GDF2 KIR3DL2 LCN12 LMBR1L MASP2 NFAT5 PRF1 TNFRSF25 TSHB
Column: fgene-12-694009.nxml--GENE2
Caption: constructed a ceRNA network based on the seven immune-related lncRNAs and 18 corresponding IRGs (**Table 3**)  The seven immune-related lncRNAs and 18 corresponding immune-related genesGDF2PRF1DEFB107BLCN12LMBR1LFABP2EPPINMASP2EPORTNFRSF25KIR3DL2EGFTRAV3TRAV8-2TRAV8-3NFAT5TSHBTRAJ31

Paper: PMC8335165
